Paper: PMC9311784
Source: Rummagene, which extracts columns of genes from supplementary tables. Genes are given as human symbols even where the study used another organism, and not in the table's order.

Column: antioxidants-11-01284.nxml--Unnamed_0
Genes (10): APOA4, APOE, CD36, CYP4F2, FADS1, LIPC, PNPLA3, SCARB1, SLC30A8, TM6SF2
